Paper: PMC10545825
Source: Rummagene, which extracts columns of genes from supplementary tables. Genes are given as human symbols even where the study used another organism, and not in the table's order.

Column: 41598_2023_Article_43795.nxml--Name; 41598_2023_43795_MOESM1_ESM.docx-0-Gene
Caption: Human lung adenocarcinoma cell line PC-9 (Cat# CL-0668), H**1**  Primer set of CHRGs for RT-qPCRCNTNAP2INHALINC00858MELTFNTSR1PTX3TM4SF4SEC14L3RHCG
Genes (8): TM4SF4 PTX3 INHA NTSR1 SEC14L3 MELTF CNTNAP2 RHCG
